Source: Rummagene, which extracts columns of genes from supplementary tables. Genes are given as human symbols even where the study used another organism, and not in the table's order.

Genes (12): CYP1A2, CYP2A6, CYP2B6, CYP2C18, CYP2C19, CYP2C8, CYP2C9, CYP2D6, CYP2E1, CYP2J2, CYP3A4, CYP3A5
Column: CTS-15-118-s001.docx-2-Enzyme
Caption: human CYPs (rCYP) and human liver microsomes (HLMs). Method details are specified in the **Supplementary Document**  Supplementary Material  Click here for additional data file

Paper: PMC8742645
